Gene lists read by software from the paper's tables and supplementary files (Rummagene). Names were converted to human gene symbols, whatever the organism studied; row order is not kept.

Genes (758): ABCA12, ABCA5, ABCA7, ABHD2, ABTB3, ACAD10, ACADS, ACER2, ACP6, ACSL6, ACSS2, ACTL6B, ADAMTS19, ADCY1, ADM5, ADORA1, ADPRHL1, ADRB2, AFF3, AHCYL2, AKR1C1, AKR1C2, AKR7A3, ALPK3, AMER1, AMH, AMOTL2, ANKRD6, ANTXR1, ANTXR2, ANXA2, AP1S2, AP3B2, APOC1, ARHGAP36, ARHGDIB, ARHGEF10L, ARHGEF6, ARL4C, ARL4D, ARL6IP5, ARRDC2, ARRDC4, ARSD, ASAP3, ASCL1, ASPDH, ASS1, ATOSB, ATP10D, ATP13A2, ATP2B3, ATP2B4, ATP6V1A, ATP6V1G2, B4GALNT3, BEGAIN, BEND4, BLCAP, BMP7, BMP8B, BMPR2, BRICD5, BTG3, C11orf71, C14orf132, C14orf39, C1R, C7, C9orf85, CA10, CACNA1G, CACNA2D3, CACNG2, CALCRL, CALY, CAMK2N1, CBLN1, CBS, CCBE1, CCDC122, CCDC136, CCDC149, CCDC15, CCDC184, CCDC24, CCDC88C, CCND1, CCSER1, CCSER2, CD58, CD74, CDC42EP2, CDC50A, CDCA7L, CDH12, CDHR3, CDK11A, CDK9, CDKN2B, CERK, CES3, CFAP46, CGN, CGNL1, CHAT, CHST1, CIART, CKS2, CLIC1, CLMP, CMBL, CMKLR1, CNNM1, CNTFR, CNTN1, CNTNAP2, COL22A1, COL7A1, COLEC12, CORO2B, COX17, CPEB4, CPLX1, CPNE7, CPT1C, CRABP1, CRABP2, CRIP1, CROT, CRYGD, CSDC2, CSRP1, CSRP2, CUEDC1, CUX2, CXXC5, CYB561, CYB5R1, CYBB, CYP4V2, CYSLTR2, CYTH1, DACH1, DACT3, DAGLA, DCAF4, DCLK1, DDC, DDN, DDR2, DDX11, DDX23, DDX47, DENND2A, DENND3, DGCR6, DGKH, DHRS12, DIPK1B, DISP2, DNAJA4, DNAJC5G, DNAJC6, DNALI1, DOCK11, DOCK4, DSEL, DTNA, DTX1, DUSP22, DYNC2I2, EBF3, EBF4, ECEL1, ECM1, EDA, EFNB1, EFNB2, EFNB3, EIF4EBP3, ELF1, EME1, EMG1, EMILIN1, ENOX1, ENPP2, ENTPD3, EPAS1, EPB41L1, EPB41L3, EPB41L4B, EPHA10, EPHA2, EPHB1, EPS8, ERBB3, ERMP1, ESYT2, ESYT3, ETV4, EVI5L, EXOC6B, EXPH5, FAAH, FADS3, FAIM2, FAM43B, FAM47E, FBP2, FBXL19, FCHO2, FECH, FEZ1, FGD3, FGF2, FGFR1OP2, FIP1L1, FKBP1B, FLI1, FLNC, FMN2, FMNL1, FNDC5, FOXM1, FOXO1, FREM1, FRMD4B, FRMD5, FRY, FRZB, FUCA1, FXYD5, GAB3, GABARAPL1, GABRQ, GADD45G, GAL, GAL3ST3, GALNT7, GAP43, GARIN1A, GATA2, GCGR, GCH1, GDPD5, GFRA3, GINS4, GLB1L2, GM2A, GMDS, GNAI1, GNG12, GNPTAB, GOLGA7B, GOLGA8B, GPD2, GPR158, GPR171, GPR85, GRAP2, GRIN2A, GSDMD, GSN, GSTK1, GUCA1A, GULP1, H2AJ, H3C6, H4C13, HAPLN4, HBQ1, HECW2, HELZ2, HES6, HGSNAT, HIVEP2, HIVEP3, HLA-E, HMGB2, HOMER1, HOXC5, HOXD10, HOXD11, HOXD13, HPCAL4, HRK, HS6ST3, HSD17B3, HSPB1, HSPB8, HYLS1, IGSF9, IKBKE, IL10RA, IL11RA, IL17RD, IL2RB, IL6R, IL7, INPP4A, IQGAP1, IQSEC3, ISOC1, ITGA3, ITPKB, ITPR3, JADE2, JAK2, JUP, KATNAL1, KATNAL2, KATNB1, KCNAB2, KCNC4, KCNF1, KCNG3, KCNJ14, KCNK10, KCNMA1, KCNT1, KGD4, KIAA0513, KIF24, KIFAP3, KLF11, KLHDC8A, KLK4, KRAS, KRT19, LACC1, LAMA3, LAYN, LCP1, LGR4, LGR5, LHFPL5, LHX9, LIFR, LIX1, LMNB2, LMO3, LNP1, LNPK, LONRF2, LPP, LRIG1, LRRC4C, LRRC71, LYAR, LYST, MACF1, MACROH2A2, MAFK, MAGOHB, MAN2B2, MAP1B, MAP1LC3A, MAP2K6, MAP3K5, MAP3K6, MAP6, MAPT, MARCHF11, MARCHF2, MARCHF4, MATN2, MCF2L2, MDGA1, MDK, MED12L, MFAP2, MFAP4, MFSD6, MGAT3, MGAT4B, MMP15, MMP2, MNX1, MOXD1, MPDZ, MPHOSPH6, MPV17L, MR1, MRPS30, MTMR7, MYB, MYO18A, MYO6, MYORG, MZF1, NCAPD2, NCEH1, NCOA7, NCR3LG1, NDRG4, NECTIN3, NEIL3, NEURL1, NEURL1B, NFATC4, NGFR, NICOL1, NKAIN4, NLRC5, NMU, NNAT, NNT, NOP2, NOS1AP, NPC2, NPFF, NQO2, NR2F1, NRARP, NRBP2, NRCAM, NRG1, NRGN, NRP1, NRP2, NT5C1A, NTRK1, NUAK2, NXN, NXPH1, NXPH4, ODF2L, OGFRL1, OLFM3, OPRL1, OPTN, OSBPL3, OSTF1, OTOF, OTULINL, PACRGL, PAG1, PAK3, PALD1, PARP8, PARVA, PCDH1, PCDH20, PCDHA1, PCDHAC2, PCDHB15, PCDHB8, PCDHGC4, PCGF5, PCOLCE, PCYOX1, PDE11A, PDE7B, PDGFD, PDGFRA, PDLIM4, PDP1, PDZRN3, PEG10, PEG3, PER3, PEX11B, PEX5L, PGAM2, PGAP3, PHF7, PIK3IP1, PIK3R2, PIP4K2A, PIPOX, PIRT, PITPNM1, PKD1L1, PKHD1, PLA2G4C, PLBD1, PLCD4, PLCL1, PLCXD2, PLPPR4, PMP22, PNCK, PNMA2, PNMT, POF1B, POP1, POPDC3, PPARD, PPFIBP1, PPFIBP2, PRDM8, PRICKLE2, PRKAG2, PRKCH, PRODH, PROKR1, PROX1, PRPF3, PRPH, PRR4, PRR5, PRSS12, PRUNE2, PRXL2C, PTGER3, PTN, PTPRE, PTPRM, PTRHD1, PUM3, PYGM, QPCT, RAB27B, RAB33A, RAB37, RAB39B, RAB3C, RAB3D, RAB6B, RAD51AP1, RAI14, RAP2A, RAPGEF2, RAPGEF5, RASSF4, RAVER2, RBM38, RBP1, RDH16, REEP1, REEP5, REEP6, RELB, RETREG1, RFLNA, RFTN1, RGMB, RGS20, RGS9, RHBDL3, RIDA, RIMS1, RIPOR2, RIPOR3, RNF103, RNF122, RNF150, RNF217, RNFT1, RPGRIP1L, RPH3AL, RPL22L1, RPP25L, RPP40, RPS6KA6, S100A6, SACK1D, SAMD11, SAMD14, SAPCD2, SATB2, SCARF2, SCML4, SCN2A, SCN3A, SCN3B, SCN9A, SDC2, SDC3, SDK1, SECISBP2, SEMA3E, SEMA4F, SERINC5, SERP2, SERPINE2, SERPINF1, SESTD1, SEZ6L, SFRP1, SGTB, SH2D3C, SH3BGRL3, SH3GLB1, SH3PXD2B, SHISA3, SHLD1, SHOX2, SINHCAF, SIX4, SLC16A14, SLC17A5, SLC18A1, SLC1A3, SLC1A4, SLC22A4, SLC25A42, SLC27A3, SLC29A4, SLC2A13, SLC30A3, SLC32A1, SLC35D2, SLC40A1, SLC43A1, SLC44A1, SLC6A2, SLC7A4, SLC8A1, SLCO4A1, SLF1, SMO, SMPD1, SMYD3, SNCG, SNN, SNRNP25, SORCS1, SOX11, SPART, SPECC1L, SPOCK2, SPRYD7, SPSB2, SRGAP2, ST3GAL6, ST6GAL1, ST8SIA2, STARD9, STEAP3, STMN2, STMN4, STOML1, SUSD6, SVIP, SYNGR1, SYNM, SYT13, SYT16, SYT2, SYT5, SYT7, TAL2, TANC2, TAPBPL, TAS2R20, TAS2R31, TBX20, TCF7L2, TCP11L2, TEAD4, TEP1, TEX15, TEX22, TF, TFG, TGIF2, TH, THEM6, TLL2, TLR4, TMBIM1, TMEFF2, TMEM100, TMEM150C, TMEM169, TMEM176B, TMEM231, TMEM240, TMEM255A, TMEM273, TMEM35B, TMEM9B, TMOD2, TMSB15A, TNC, TNF, TNFAIP3, TNFRSF1B, TNFRSF9, TNFSF12, TNFSF13, TNRC18, TOR2A, TP53AIP1, TPM2, TPP1, TPPP3, TPST1, TRIM28, TRIM36, TRIM54, TRIM59, TRIM67, TRPM2, TSPAN4, TSPO, TSPOAP1, TTBK1, TTC39A, TUBB3, TUSC1, TWIST1, UBE2C, ULBP2, ULK2, UNC13D, UPP1, VAMP2, VANGL2, VCAN, VEGFD, VGF, VSTM2A, VSTM2L, VSTM4, VSX1, VTCN1, VWDE, WNT5B, WWC1, WWOX, XK, XKR5, ZBTB7C, ZBTB8A, ZC3H18, ZDHHC22, ZIK1, ZMAT4, ZNF135, ZNF239, ZNF256, ZNF257, ZNF350, ZNF429, ZNF492, ZNF528, ZNF536, ZNF540, ZNF549, ZNF556, ZNF558, ZNF560, ZNF578, ZNF582, ZNF608, ZNF610, ZNF614, ZNF729, ZNF732, ZNF773, ZNF783, ZNF799, ZNF804A, ZNF83, ZNF891
Column: 42003_2021_2958_MOESM6_ESM.xlsx-763_SEQ_498_and_DE_in_ortho_1-Gene_name
Caption: (FC negative) by TWIST1. We found 763 genes in common (Fig. 5a; Supplementary Data **4**)  Supplementary Data 4

Genes (487): ABCA12, ABCA7, ABHD2, ABTB3, ACAD10, ACADS, ACER2, ACSL6, ACSS2, ACTL6B, ADAMTS19, ADM5, ADPRHL1, ADRB2, AHCYL2, AKR1C1, AKR1C2, AKR7A3, ALPK3, AMH, AMOTL2, ANTXR1, ANTXR2, ANXA2, AP3B2, APOC1, ARHGEF10L, ARHGEF6, ARL4C, ARL4D, ARL6IP5, ARRDC2, ARRDC4, ASCL1, ASPDH, ASS1, ATP13A2, ATP2B3, ATP2B4, ATP6V1A, ATP6V1G2, BEGAIN, BEND4, BMP7, BMP8B, BMPR2, BTG3, C11orf71, C14orf39, C7, C9orf85, CA10, CACNA2D3, CACNG2, CBLN1, CBS, CCDC122, CCDC136, CCDC149, CCDC24, CCSER1, CCSER2, CD58, CDC42EP2, CDC50A, CDCA7L, CDHR3, CDKN2B, CERK, CFAP46, CGNL1, CHAT, CHST1, CKS2, CLIC1, CLMP, CNNM1, CNTN1, CNTNAP2, COL22A1, COL7A1, COLEC12, CORO2B, COX17, CPEB4, CPLX1, CPT1C, CRABP2, CROT, CRYGD, CSDC2, CSRP2, CUX2, CYB5R1, CYBB, CYP4V2, CYSLTR2, CYTH1, DACH1, DAGLA, DCLK1, DDC, DDR2, DDX11, DDX23, DDX47, DENND3, DGCR6, DGKH, DHRS12, DIPK1B, DISP2, DNAJC6, DOCK4, DTNA, DUSP22, DYNC2I2, EBF4, ECM1, EDA, EFNB1, ELF1, EME1, EMG1, EMILIN1, ENOX1, ENTPD3, EPB41L1, EPB41L4B, EPHA10, ERBB3, ERMP1, ESYT2, ETV4, EVI5L, EXPH5, FAAH, FADS3, FBXL19, FCHO2, FECH, FEZ1, FGD3, FGF2, FIP1L1, FLI1, FLNC, FMNL1, FOXM1, FOXO1, FRMD4B, FRMD5, FRY, FUCA1, FXYD5, GAB3, GADD45G, GAL3ST3, GALNT7, GAP43, GARIN1A, GCGR, GDPD5, GINS4, GM2A, GNG12, GNPTAB, GOLGA7B, GPD2, GPR158, GPR85, GRAP2, GRIN2A, GSDMD, GSN, GSTK1, GULP1, H3C6, H4C13, HBQ1, HELZ2, HES6, HGSNAT, HIVEP2, HIVEP3, HLA-E, HMGB2, HOMER1, HRK, HSD17B3, HSPB1, HSPB8, HYLS1, IGSF9, IL10RA, IL17RD, IL2RB, IL6R, INPP4A, IQGAP1, IQSEC3, ITGA3, ITPKB, JADE2, JAK2, JUP, KATNAL1, KATNAL2, KATNB1, KCNAB2, KCNC4, KCNG3, KCNK10, KIAA0513, KIF24, KIFAP3, KLF11, KLHDC8A, KRT19, LACC1, LGR5, LHFPL5, LHX9, LIFR, LIX1, LMNB2, LMO3, LNP1, LNPK, LONRF2, LPP, LRIG1, LRRC4C, LRRC71, LYAR, LYST, MACROH2A2, MAGOHB, MAN2B2, MAP1B, MAP2K6, MAP3K5, MAP3K6, MAPT, MARCHF2, MARCHF4, MATN2, MCF2L2, MDGA1, MDK, MED12L, MFAP2, MFAP4, MFSD6, MGAT4B, MMP2, MOXD1, MPHOSPH6, MPV17L, MR1, MYB, MYO6, MZF1, NCAPD2, NCEH1, NCOA7, NCR3LG1, NEIL3, NEURL1, NGFR, NICOL1, NKAIN4, NLRC5, NMU, NOP2, NPC2, NPFF, NQO2, NR2F1, NRARP, NRBP2, NRCAM, NRG1, NRP1, NRP2, NT5C1A, NTRK1, NUAK2, NXPH4, OGFRL1, OPRL1, OPTN, OSBPL3, OSTF1, OTOF, PACRGL, PAG1, PARVA, PCDH1, PCDH20, PCDHA1, PCDHAC2, PCDHB15, PCDHB8, PCOLCE, PCYOX1, PDGFD, PDGFRA, PDLIM4, PDP1, PDZRN3, PEG10, PEG3, PER3, PEX11B, PGAP3, PHF7, PIK3IP1, PIP4K2A, PIRT, PKD1L1, PKHD1, PLA2G4C, PLCD4, PLCL1, PLCXD2, PMP22, PNCK, POF1B, POP1, PPFIBP2, PRDM8, PRKAG2, PRODH, PROKR1, PRPF3, PRPH, PRSS12, PRUNE2, PRXL2C, PTGER3, PTN, PUM3, PYGM, RAB33A, RAB37, RAB39B, RAB3C, RAB3D, RAB6B, RAD51AP1, RAI14, RAP2A, RAPGEF5, RASSF4, RAVER2, RBM38, RDH16, REEP1, REEP5, REEP6, RELB, RETREG1, RGMB, RGS20, RGS9, RHBDL3, RIDA, RIPOR2, RIPOR3, RNF103, RNF122, RNF150, RNF217, RPGRIP1L, RPH3AL, RPP25L, RPS6KA6, S100A6, SACK1D, SAPCD2, SCARF2, SCML4, SCN3B, SCN9A, SDK1, SECISBP2, SEMA3E, SEMA4F, SERINC5, SERP2, SERPINE2, SERPINF1, SEZ6L, SGTB, SH3BGRL3, SH3GLB1, SHISA3, SINHCAF, SIX4, SLC17A5, SLC1A3, SLC1A4, SLC22A4, SLC25A42, SLC27A3, SLC29A4, SLC35D2, SLC43A1, SLC44A1, SLCO4A1, SLF1, SMO, SMPD1, SMYD3, SNCG, SNRNP25, SOX11, SPART, SPRYD7, SRGAP2, ST3GAL6, STARD9, STEAP3, STOML1, SUSD6, SVIP, SYNGR1, SYNM, SYT13, SYT16, SYT2, SYT7, TAL2, TAS2R31, TBX20, TCP11L2, TEAD4, TEP1, TEX15, TF, TFG, TGIF2, TLR4, TMBIM1, TMEM100, TMEM176B, TMEM231, TMEM255A, TMEM35B, TMEM9B, TMOD2, TMSB15A, TNC, TNF, TNFAIP3, TNFRSF1B, TNFRSF9, TNFSF12, TNFSF13, TP53AIP1, TPM2, TPP1, TRIM28, TRIM59, TRIM67, TRPM2, TTC39A, UBE2C, ULBP2, UPP1, VAMP2, VCAN, VEGFD, VGF, WNT5B, WWOX, XK, ZBTB7C, ZBTB8A, ZC3H18, ZDHHC22, ZMAT4, ZNF429, ZNF536, ZNF540, ZNF83
Column: 42003_2021_2958_MOESM6_ESM.xlsx-489_corr_genes_TWIST1_signature-Gene_name
Caption: (FC negative) by TWIST1. We found 763 genes in common (Fig. 5a; Supplementary Data **4**)  Supplementary Data 4

Genes (431): ABR, ACTN2, ACVR1B, ACVR2B, ACVRL1, ADCY1, ADCY6, ADCYAP1, ADM, ADORA1, ADRA2A, ADRB2, AGAP1, AGAP2, AGAP4, AGT, AJUBA, AKAP3, AKR1C2, AKR1C3, ALCAM, ALK, ALS2CL, AMHR2, ANGPT2, ANK3, ANTXR1, APLN, ARHGAP10, ARHGAP18, ARHGAP21, ARHGAP24, ARHGAP32, ARHGAP36, ARHGAP8, ARHGDIB, ARHGEF10L, ARHGEF17, ARHGEF19, ARHGEF2, ARHGEF25, ARHGEF3, ARHGEF4, ARHGEF6, ARRDC2, ASAP2, ASAP3, ASCL1, AXIN2, AXL, BAIAP2, BCL6, BDKRB2, BGN, BLK, BMP7, BMPR1B, BMX, C5, CAMK2A, CASKIN1, CBLB, CD226, CD4, CD40, CD72, CD74, CD79B, CDC42EP1, CDK10, CDKN2A, CERT1, CHAC1, CHRM1, CHRM3, CHRNA2, CMKLR2, CNKSR3, CPE, CRABP1, CRABP2, CRH, CX3CL1, CXCL12, CXCR4, CYBB, CYFIP2, CYSLTR2, DAB2IP, DBNDD2, DCLK1, DCN, DDIT4, DDR1, DEF8, DENND2A, DEPDC1, DEPTOR, DGKB, DGKG, DGKH, DGKI, DGKK, DKK1, DLK1, DMD, DMTN, DOCK1, DOCK11, DOCK4, DOCK5, DOCK9, DOK1, DOK4, DRD2, DRGX, DTNA, DUS2, DUSP19, ECM1, EFNA3, EFNB2, EGFL7, ELMO1, EMP2, EPAS1, EPHA2, EPHA6, EPHB1, EPHB2, ERBB4, ERRFI1, EVI5L, F10, F3, FGD1, FGD4, FGD5, FGF1, FGF11, FGF13, FGF19, FGF2, FGFR1, FGFR4, FLNB, FLRT2, FLRT3, FLT1, FLT4, FMN2, FOXC1, FSHR, GAB2, GABRA1, GABRB1, GABRQ, GADD45A, GALR1, GATA2, GDF15, GDNF, GEM, GFRA2, GFRA3, GKAP1, GNA11, GNAI1, GNAQ, GNB3, GNG11, GNG3, GOLT1B, GPD1L, GPR155, GPR37, GPR85, GPRC5B, GRIA2, GRIN1, GUCA1A, GUCY1B1, HEY1, HGF, HIVEP2, HIVEP3, HTR1E, HTR2B, HTR3A, HYCC1, IGF2, IGFBP3, IGFBP4, IGFBP5, IGSF1, IL17RD, IL2RB, IL6R, IMPA2, INHA, INPP5J, INSR, IQGAP1, IQGAP3, IQSEC2, IQSEC3, ITGA1, ITGA3, ITGA6, ITGB3, JAK2, KALRN, KCNK10, KRAS, LITAF, LLGL2, LNPEP, LPAR1, LPAR3, LRP12, LRP6, LRRC4B, LRRC4C, LRRN2, LRRTM1, LTB4R, LTBP1, LTBP4, LTBR, LYN, MAP3K10, MAP3K9, MAP4K1, MAPK10, MAPK15, MAPKAPK2, MAPRE2, MAST4, MATN2, MCF2L2, MCHR1, MDK, MEF2A, MICAL1, MKNK2, MMP14, MMP2, MMP9, MTA1, MTSS1, MYO10, MYORG, NAV1, NDN, NDP, NEK6, NET1, NEURL2, NGFR, NKX3-1, NMB, NMU, NPFF, NPPA, NPR1, NPR2, NPY2R, NR2F1, NR4A1, NRARP, NRCAM, NRG3, NRGN, NRP1, NRP2, NRXN1, NRXN2, NTRK1, NTRK3, NUAK1, NUAK2, NXPH2, ODAM, OPRM1, OSTF1, PAK1, PAK3, PATJ, PDE11A, PDE1C, PDE4C, PDE5A, PDE7B, PDE8A, PDE9A, PDGFA, PDGFD, PDGFRA, PDGFRB, PELI2, PEX11B, PIK3CB, PLAU, PLCB4, PLCD1, PLCD3, PLCL1, PLCL2, PLCXD2, PLXNB1, POMGNT2, PPARD, PPM1E, PPM1L, PRKAA1, PRLHR, PROKR1, PRR5, PRR5L, PSMB8, PTGES, PTK2, PTK7, PTPN6, PTPRJ, PTPRK, PTPRM, RAB3IP, RABEP2, RAC2, RAC3, RADIL, RALGDS, RAPGEF2, RAPGEF4, RASA4, RASAL2, RASD2, RASSF3, RASSF5, RASSF7, RASSF8, RGL1, RGP1, RGS17, RGS3, RGS5, RGS8, RPS6KA1, RPS6KA2, RPS6KA4, RTKN2, RTN4R, S1PR1, S1PR2, S1PR3, SALL4, SATB2, SCG2, SCG5, SDC2, SDC4, SEMA4D, SEMA6A, SERGEF, SGK1, SH2B2, SH2D2A, SH2D3C, SH2D6, SH3BGRL3, SH3BP1, SHC2, SHC4, SIPA1L2, SLC22A17, SLC35C1, SMYD3, SNRK, SOCS2, SOCS3, SORCS2, SP110, SPARC, SPARCL1, SPHK1, SPOCK1, SPOCK2, SPOCK3, SPRED1, SPSB2, SPSB4, SRC, SSTR2, SSTR5, STAC2, STARD13, STK17B, STK32C, STK38L, TAC3, TAMALIN, TEK, TFG, TGFB1, TGFB3, TIMP2, TLR4, TMIGD2, TNF, TNFRSF1A, TNFRSF1B, TNFRSF25, TNFSF13, TNFSF4, TRAF6, TRIB1, TRIM55, TWIST1, TXNIP, ULK2, UNC5B, VAV2, VEGFD, VLDLR, WNT11, WWC1, ZFP36, ZNF516, ZNF536, ZP3
Column: 42003_2021_2958_MOESM4_ESM.xlsx-Genes_in_Signaling_pathways-SIGNALING
Caption: Transcriptomic analyses of SK-N-Be**2**  Supplementary Data 2

Genes (347): ABCA7, ABCC8, ABR, ACKR3, ACTN2, ACVRL1, ADCY1, ADCY3, ADCY6, ADCYAP1, ADORA1, ADRA2A, AGAP1, AGAP2, AGT, AJUBA, AKR1C2, AKR1C3, ANGPT1, ANTXR1, ANXA4, APLN, ARHGAP10, ARHGAP18, ARHGAP24, ARHGAP32, ARHGAP36, ARHGAP42, ARHGAP45, ARHGDIB, ARHGEF10L, ARHGEF16, ARHGEF28, ARHGEF37, ARHGEF6, ARID5B, ARPC1B, ARRDC2, ASAP3, AXIN2, AXL, BAIAP2, BMP4, BMPR2, C5, CAPN5, CARTPT, CASKIN1, CBLB, CCND1, CD40, CD74, CD79B, CDC42EP2, CHRM3, CHRNA7, CLIC1, CMKLR2, CNTFR, CNTN1, CPE, CRABP1, CRABP2, CRB2, CRH, CSPG4, CSRNP1, CX3CL1, CXCL12, CXXC5, CYBB, CYSLTR2, CYTH1, DACT3, DCN, DDR1, DDR2, DENND2A, DENND3, DEPDC7, DKK1, DNMBP, DOCK11, DOCK4, DOK1, DOK4, DTNA, DUSP5, DUSP6, DYRK4, ECEL1, ECM1, EDA, EFNA1, EFNA5, EFNB1, EFNB2, EFNB3, EGFR, EHD4, ENPP2, EPAS1, EPHA10, EPHA2, EPHA6, EPHB1, EPS8, ERBB3, ERBB4, EVI5L, FES, FGD3, FGD4, FGD5, FGF1, FGF13, FGF14, FGF2, FGFR1OP2, FGFR2, FOXD1, FRZB, FSHR, GABRA1, GABRB1, GABRQ, GAL, GALR1, GARNL3, GAS6, GATA3, GCGR, GDF15, GDNF, GEM, GFRA3, GLIPR2, GNAI1, GNAQ, GNB3, GNG11, GNG12, GPC3, GPR85, GRIA2, GRIN1, GRIN2A, GUCA1A, GULP1, HCST, HGF, HIC1, HIVEP2, HIVEP3, HPCAL4, HSPB1, HTR1E, HTR3A, HUNK, HYCC1, IGFBP4, IGSF1, IL17RD, IL2RB, IL6R, IMPA2, INPP4A, IQGAP1, IQSEC2, IQSEC3, ITGA6, ITGAV, ITGB3, ITPKB, ITPR1, ITPR2, JAK2, JUP, KCNK10, KIFAP3, KRAS, LINGO1, LITAF, LLGL2, LPAR3, LRP12, LRP4, LTBR, LTK, LYN, MAGED1, MAP2K6, MAP3K5, MAP3K6, MAP3K9, MAP4K1, MAPK10, MAPKAPK2, MCF2L2, MCHR1, MDFI, MDK, MEF2A, MERTK, MMP2, MPP1, MR1, MSX1, MYORG, NDP, NDRG4, NEDD9, NEO1, NFATC1, NFATC4, NGFR, NMB, NMU, NOTCH1, NPFF, NPPA, NPY2R, NR2F1, NRG1, NRGN, NRP1, NRP2, NTRK1, NXN, NXPH4, OBSCN, OPRL1, OPTN, OSTF1, PAG1, PAK1, PAK3, PDE10A, PDE11A, PDE4A, PDE4C, PDE4D, PDE6B, PDE7B, PDGFA, PDGFD, PDGFRA, PDGFRB, PEX11B, PIK3AP1, PIK3CB, PIK3R2, PLAU, PLCXD2, PLCXD3, PLK3, PPARD, PRKCA, PRKCH, PRLHR, PROKR1, PRR5, PSMB8, PTK2, PTPRJ, PTPRK, PTPRM, PYY, RALGDS, RAPGEF2, RAPGEF3, RAPGEF4, RAPGEF5, RASAL2, RASD2, RASSF3, RASSF4, RELN, RGMB, RGS10, RGS16, RGS20, RGS9, RINL, ROR1, RPS6KA6, S100A10, S100A11, S100A6, S1PR1, S1PR2, S1PR3, SCG5, SDC2, SEMA7A, SFRP1, SFRP5, SH2D3C, SH3BGRL3, SH3GLB1, SHB, SIPA1, SIPA1L2, SMPD1, SORCS1, SORL1, SOX11, SPARC, SPARCL1, SPOCK1, SPOCK2, SPOCK3, SPTBN5, SRC, SRGAP2, SSTR2, SSTR5, STAC, STAT6, SYDE1, TCF7L2, TEK, TENM2, TFG, TGFB1, TGFB3, THBS4, TLE1, TLR4, TMEM100, TMEM9B, TMIGD2, TNF, TNFRSF1A, TNFSF12, TNFSF13, TNFSF4, TRIM54, TYRO3, ULK2, UNC5B, VEGFD, VLDLR, WNT11, WWOX, ZNF536, ZYX
Column: 42003_2021_2958_MOESM4_ESM.xlsx-Genes_in_Signaling_pathways-Unnamed_1
Caption: Transcriptomic analyses of SK-N-Be**2**  Supplementary Data 2

Genes (193): ABR, ACTN2, ACVRL1, ADCY1, ADCY6, ADCYAP1, ADORA1, ADRA2A, AGAP1, AGAP2, AGT, AJUBA, AKR1C2, AKR1C3, ANTXR1, APLN, ARHGAP10, ARHGAP18, ARHGAP24, ARHGAP32, ARHGAP36, ARHGDIB, ARHGEF10L, ARHGEF6, ARRDC2, ASAP3, AXIN2, AXL, BAIAP2, C5, CASKIN1, CBLB, CD40, CD74, CD79B, CHRM3, CMKLR2, CPE, CRABP1, CRABP2, CRH, CX3CL1, CXCL12, CYBB, CYSLTR2, DCN, DDR1, DENND2A, DKK1, DOCK11, DOCK4, DOK1, DOK4, DTNA, ECM1, EFNB2, EPAS1, EPHA2, EPHA6, EPHB1, ERBB4, EVI5L, FGD4, FGD5, FGF1, FGF13, FGF2, FSHR, GABRA1, GABRB1, GABRQ, GALR1, GDF15, GDNF, GEM, GFRA3, GNAI1, GNAQ, GNB3, GNG11, GPR85, GRIA2, GRIN1, GUCA1A, HGF, HIVEP2, HIVEP3, HTR1E, HTR3A, HYCC1, IGFBP4, IGSF1, IL17RD, IL2RB, IL6R, IMPA2, IQGAP1, IQSEC2, IQSEC3, ITGA6, ITGB3, JAK2, KCNK10, KRAS, LITAF, LLGL2, LPAR3, LRP12, LTBR, LYN, MAP3K9, MAP4K1, MAPK10, MAPKAPK2, MCF2L2, MCHR1, MDK, MEF2A, MMP2, MYORG, NDP, NGFR, NMB, NMU, NPFF, NPPA, NPY2R, NR2F1, NRGN, NRP1, NRP2, NTRK1, OSTF1, PAK1, PAK3, PDE11A, PDE4C, PDE7B, PDGFA, PDGFD, PDGFRA, PDGFRB, PEX11B, PIK3CB, PLAU, PLCXD2, PPARD, PRLHR, PROKR1, PRR5, PSMB8, PTK2, PTPRJ, PTPRK, PTPRM, RALGDS, RAPGEF2, RAPGEF4, RASAL2, RASD2, RASSF3, S1PR1, S1PR2, S1PR3, SCG5, SDC2, SH2D3C, SH3BGRL3, SIPA1L2, SPARC, SPARCL1, SPOCK1, SPOCK2, SPOCK3, SRC, SSTR2, SSTR5, TEK, TFG, TGFB1, TGFB3, TLR4, TMIGD2, TNF, TNFRSF1A, TNFSF13, TNFSF4, ULK2, UNC5B, VEGFD, VLDLR, WNT11, ZNF536
Column: 42003_2021_2958_MOESM4_ESM.xlsx-Genes_in_Signaling_pathways-Unnamed_2
Caption: Transcriptomic analyses of SK-N-Be**2**  Supplementary Data 2

Genes (238): ACVR1B, ACVR2B, ADM, ADRB2, AGAP4, AKAP3, ALCAM, ALK, ALS2CL, AMHR2, ANGPT2, ANK3, ARHGAP21, ARHGAP8, ARHGEF17, ARHGEF19, ARHGEF2, ARHGEF25, ARHGEF3, ARHGEF4, ASAP2, ASCL1, BCL6, BDKRB2, BGN, BLK, BMP7, BMPR1B, BMX, CAMK2A, CD226, CD4, CD72, CDC42EP1, CDK10, CDKN2A, CERT1, CHAC1, CHRM1, CHRNA2, CNKSR3, CXCR4, CYFIP2, DAB2IP, DBNDD2, DCLK1, DDIT4, DEF8, DEPDC1, DEPTOR, DGKB, DGKG, DGKH, DGKI, DGKK, DLK1, DMD, DMTN, DOCK1, DOCK5, DOCK9, DRD2, DRGX, DUS2, DUSP19, EFNA3, EGFL7, ELMO1, EMP2, EPHB2, ERRFI1, F10, F3, FGD1, FGF11, FGF19, FGFR1, FGFR4, FLNB, FLRT2, FLRT3, FLT1, FLT4, FMN2, FOXC1, GAB2, GADD45A, GATA2, GFRA2, GKAP1, GNA11, GNG3, GOLT1B, GPD1L, GPR155, GPR37, GPRC5B, GUCY1B1, HEY1, HTR2B, IGF2, IGFBP3, IGFBP5, INHA, INPP5J, INSR, IQGAP3, ITGA1, ITGA3, KALRN, LNPEP, LPAR1, LRP6, LRRC4B, LRRC4C, LRRN2, LRRTM1, LTB4R, LTBP1, LTBP4, MAP3K10, MAPK15, MAPRE2, MAST4, MATN2, MICAL1, MKNK2, MMP14, MMP9, MTA1, MTSS1, MYO10, NAV1, NDN, NEK6, NET1, NEURL2, NKX3-1, NPR1, NPR2, NR4A1, NRARP, NRCAM, NRG3, NRXN1, NRXN2, NTRK3, NUAK1, NUAK2, NXPH2, ODAM, OPRM1, PATJ, PDE1C, PDE5A, PDE8A, PDE9A, PELI2, PLCB4, PLCD1, PLCD3, PLCL1, PLCL2, PLXNB1, POMGNT2, PPM1E, PPM1L, PRKAA1, PRR5L, PTGES, PTK7, PTPN6, RAB3IP, RABEP2, RAC2, RAC3, RADIL, RASA4, RASSF5, RASSF7, RASSF8, RGL1, RGP1, RGS17, RGS3, RGS5, RGS8, RPS6KA1, RPS6KA2, RPS6KA4, RTKN2, RTN4R, SALL4, SATB2, SCG2, SDC4, SEMA4D, SEMA6A, SERGEF, SGK1, SH2B2, SH2D2A, SH2D6, SH3BP1, SHC2, SHC4, SLC22A17, SLC35C1, SMYD3, SNRK, SOCS2, SOCS3, SORCS2, SP110, SPHK1, SPRED1, SPSB2, SPSB4, STAC2, STARD13, STK17B, STK32C, STK38L, TAC3, TAMALIN, TIMP2, TNFRSF1B, TNFRSF25, TRAF6, TRIB1, TRIM55, TWIST1, TXNIP, VAV2, WWC1, ZFP36, ZNF516, ZP3
Column: 42003_2021_2958_MOESM4_ESM.xlsx-Genes_in_Signaling_pathways-Unnamed_3
Caption: Transcriptomic analyses of SK-N-Be**2**  Supplementary Data 2

Genes (154): ABCA7, ABCC8, ACKR3, ADCY3, ANGPT1, ANXA4, ARHGAP42, ARHGAP45, ARHGEF16, ARHGEF28, ARHGEF37, ARID5B, ARPC1B, BMP4, BMPR2, CAPN5, CARTPT, CCND1, CDC42EP2, CHRNA7, CLIC1, CNTFR, CNTN1, CRB2, CSPG4, CSRNP1, CXXC5, CYTH1, DACT3, DDR2, DENND3, DEPDC7, DNMBP, DUSP5, DUSP6, DYRK4, ECEL1, EDA, EFNA1, EFNA5, EFNB1, EFNB3, EGFR, EHD4, ENPP2, EPHA10, EPS8, ERBB3, FES, FGD3, FGF14, FGFR1OP2, FGFR2, FOXD1, FRZB, GAL, GARNL3, GAS6, GATA3, GCGR, GLIPR2, GNG12, GPC3, GRIN2A, GULP1, HCST, HIC1, HPCAL4, HSPB1, HUNK, INPP4A, ITGAV, ITPKB, ITPR1, ITPR2, JUP, KIFAP3, LINGO1, LRP4, LTK, MAGED1, MAP2K6, MAP3K5, MAP3K6, MDFI, MERTK, MPP1, MR1, MSX1, NDRG4, NEDD9, NEO1, NFATC1, NFATC4, NOTCH1, NRG1, NXN, NXPH4, OBSCN, OPRL1, OPTN, PAG1, PDE10A, PDE4A, PDE4D, PDE6B, PIK3AP1, PIK3R2, PLCXD3, PLK3, PRKCA, PRKCH, PYY, RAPGEF3, RAPGEF5, RASSF4, RELN, RGMB, RGS10, RGS16, RGS20, RGS9, RINL, ROR1, RPS6KA6, S100A10, S100A11, S100A6, SEMA7A, SFRP1, SFRP5, SH3GLB1, SHB, SIPA1, SMPD1, SORCS1, SORL1, SOX11, SPTBN5, SRGAP2, STAC, STAT6, SYDE1, TCF7L2, TENM2, THBS4, TLE1, TMEM100, TMEM9B, TNFSF12, TRIM54, TYRO3, WWOX, ZYX
Column: 42003_2021_2958_MOESM4_ESM.xlsx-Genes_in_Signaling_pathways-Unnamed_4
Caption: Transcriptomic analyses of SK-N-Be**2**  Supplementary Data 2

Genes (77): ACKR3, ACVRL1, BMP4, BMP7, BMP8B, BMPR2, COL22A1, COL27A1, COL5A1, COL6A3, COL6A6, COL7A1, CX3CL1, CXCL12, DOCK4, ECSCR, EGFL7, EGFR, EPS8, FGF1, FGF13, FGF14, FGF2, FGFR2, GFER, HGF, IFI16, IFI27L1, IFI27L2, IFI30, IFI35, IGFBP4, IGFBP7, IGFBPL1, IL10RA, IL11RA, IL13RA2, IL17RA, IL17RC, IL2RB, IL6R, INHBA, IRF6, ITFG2, ITGA11, ITGA3, ITGA6, ITGAV, ITGB3, ITGB8, LAMA3, LAMA5, LAMC3, LTBP1, NGFR, OGFRL1, PDGFA, PDGFD, PDGFRA, PDGFRB, RELT, SMAD9, SOCS3, STAT6, TGFB1, TGFB3, TNF, TNFAIP3, TNFRSF1A, TNFRSF1B, TNFRSF4, TNFRSF9, TNFSF12, TNFSF13, TNFSF4, VEGFD, VGF
Column: 42003_2021_2958_MOESM7_ESM.xlsx-TWIST1_tumor_stroma_signature-Ensembl_ID; 42003_2021_2958_MOESM7_ESM.xlsx-TWIST1_tumor_stroma_signature-Gene_name
Caption: composed by 77 DE genes, 33 up- and 44 downregulated (Fig. 7a; Supplementary Data **5**)  Supplementary Data 5

Genes (31): ACVRL1, BMP4, BMP7, BMP8B, BMPR2, EGFL7, EGFR, EPS8, FGF1, FGF13, FGF14, FGF2, FGFR2, GFER, HGF, IGFBP4, IGFBP7, IGFBPL1, INHBA, LTBP1, NGFR, OGFRL1, PDGFA, PDGFD, PDGFRA, PDGFRB, SMAD9, TGFB1, TGFB3, VEGFD, VGF
Column: 42003_2021_2958_MOESM7_ESM.xlsx-Growth_factors_family-Ensembl_ID; 42003_2021_2958_MOESM7_ESM.xlsx-Growth_factors_family-Gene_name
Caption: composed by 77 DE genes, 33 up- and 44 downregulated (Fig. 7a; Supplementary Data **5**)  Supplementary Data 5

Genes (30): ACKR3, CX3CL1, CXCL12, DOCK4, ECSCR, IFI16, IFI27L1, IFI27L2, IFI30, IFI35, IL10RA, IL11RA, IL13RA2, IL17RA, IL17RC, IL2RB, IL6R, IRF6, RELT, SOCS3, STAT6, TNF, TNFAIP3, TNFRSF1A, TNFRSF1B, TNFRSF4, TNFRSF9, TNFSF12, TNFSF13, TNFSF4
Column: 42003_2021_2958_MOESM7_ESM.xlsx-Cytokines_family-Ensembl_ID; 42003_2021_2958_MOESM7_ESM.xlsx-Cytokines_family-Gene_name
Caption: composed by 77 DE genes, 33 up- and 44 downregulated (Fig. 7a; Supplementary Data **5**)  Supplementary Data 5

Genes (16): COL22A1, COL27A1, COL5A1, COL6A3, COL6A6, COL7A1, ITFG2, ITGA11, ITGA3, ITGA6, ITGAV, ITGB3, ITGB8, LAMA3, LAMA5, LAMC3
Column: 42003_2021_2958_MOESM7_ESM.xlsx-Integrins_and_ligands-Ensembl_ID; 42003_2021_2958_MOESM7_ESM.xlsx-Integrins_and_ligands-Gene_name
Caption: composed by 77 DE genes, 33 up- and 44 downregulated (Fig. 7a; Supplementary Data **5**)  Supplementary Data 5

Paper: PMC8755726 (part 5 of 5)
